Paper: PMC5855958
Source: Rummagene, which extracts columns of genes from supplementary tables. Genes are given as human symbols even where the study used another organism, and not in the table's order.

Column: supp_064923.117_Supplemental_Table5.xls-LuciferaseAssay-Supp_Table_5_Luciferase_assay_validation_of_selected_human_CNVK_-identified_miR-29b_targets; supp_064923.117_Supplemental_Table5.xls-LuciferaseAssay-Unnamed_1
Caption: Supplemental Material
Genes (92): ACTB, ADAM22, ANKRD13B, APC, ASTE1, ATXN3, BBC3, BTG2, CASP3, CASP8, CCNE2, CCNJ, CCNT2, CD276, CDC23, CDC7, CDK2, CLDN1, CLK2, CNOT8, COL15A1, COL1A1, COL25A1, COL3A1, COL4A1, COL4A5, COL5A1, DAAM1, DDX3X, DEDD, DICER1, DNMT3A, DNMT3B, DOT1L, E2F7, FBN1, FOXJ2, FOXN2, FOXO3, FZD10, GAPDH, HAS3, HAT1, HBP1, HDAC7, HOXA10, HOXD9, JARID2, KLF11, KLF4, KLF6, KLF7, KLHL5, KLHL8, KMT5C, LAMC1, LDHA, LIN7C, LOX, LPL, MAPK8, MCL1, MDM2, NAV2, NFIA, NRAS, NSD1, NUP160, PALM, PAN2, PAX9, PER3, PMP22, PPIA, PTEN, RAB12, RAD1, RHOBTB1, ROBO1, SCML2, SCYL2, SETDB1, SGK1, SIX5, SLC16A1, SMARCC1, SNIP1, SOX13, STX17, TLL1, TRAF4, TRIM37
